Gene lists read by software from the paper's tables and supplementary files (Rummagene). Names were converted to human gene symbols, whatever the organism studied; row order is not kept.

Genes (14): ARHGEF15 ATP5PF C12orf57 C4A C5 C7 ELSPBP1 F10 F11 F2 F3 F5 F7 F9
Column: ac4c01313_si_002.xlsx-IDs_LDA_unfiltered-Unnamed_8

Paper: PMC11295132
